Source: Rummagene, which extracts columns of genes from supplementary tables. Genes are given as human symbols even where the study used another organism, and not in the table's order.

Genes (10): ATP5PF, F2, F10, F9, F7, F5, F8, F3, F12, F11
Column: pharmaceutics-14-01694.nxml--Formulation
Caption: The solubility and dispersion particle size are summarized in **Table 3**  Solubility and particle size for the ALH-loaded SNEDDS prepared from agitation and ultrasonication. All data are expressed as the mean ± SD (n = 3)AgitationSolubility (w/w%)F1F2F3F4F5F6F7F8F9F10F11F12

Paper: PMC9413510
